Gene lists read by software from the paper's tables and supplementary files (Rummagene). Names were converted to human gene symbols, whatever the organism studied; row order is not kept.

Genes (30): C5, CCR4, CD38, CD3E, CD52, CEACAM8, CTLA4, EGFR, EPCAM, ERBB2, FOLH1, IL12B, IL17A, IL1A, IL1B, IL2RA, IL5, IL6, IL6R, ITGA4, KDR, MPL, MS4A1, PCSK9, PDCD1, SLAMF7, TNF, TNFRSF8, TNFSF13B, VEGFA
Column: 204_2016_Article_1876.nxml--Antigen
Caption: these effects have been classified into categories of specialized toxicity as indicated in Table **1**  List of approved monoclonal antibody-derived therapeutics and toxicityCD80, CD86ITGA2B_ITGB3TNFVEGFACD52PCSK9IL2RATNFSF13BCEACAM8CD19, CD3ETNFRSF8IL1BFOLH1CD3E, EPCAMEGFRCD38TNSF11C5EPCAMSLAMF7MS4A1Pradaxa®: Dabigatran etexilate mesylateCTLA4IL5CCR4CD3EITGA4PDCD1IGHERSV glycoprotein FERBB2KDRAnthrax protective antigenIL1AMPLIL17AIL6IL6RIL12BITGA4 ITGB7

Paper: PMC5364268
